Paper: PMC7148585
Gene lists read by software from the paper's tables and supplementary files (Rummagene). Names were converted to human gene symbols, whatever the organism studied; row order is not kept.

Column: pnas.1917947117.sd01.csv--Protein_Gene
Genes (1315): MBTPS2, SRGAP2, BTN2A1, CLPTM1L, SLCO3A1, GALNT11, ALG12, TMED2, TMEM168, GPM6B, C5orf15, LMAN2, AP2M1, HS2ST1, CLN8, GNPTAB, RPN2, EHD3, A4GALT, YIF1A, CNNM3, MME, FAM171B, DPY19L4, STIM1, FLOT2, EPHA2, DDR1, TAP1, UBAC2, LEPROT, STK10, B3GALNT2, CLCN7, LAMC2, TMEM161A, CDH13, TMEM38B, RNF167, ULBP3, TSPAN4, STRA6, TMEM106B, TMEM51, DHRS7B, GPAA1, TMPRSS11E, ERLIN1, ADCY3, MFSD8, NCEH1, GAS1, CAMK2D, CD99, SLC4A7, NAPA, NOC4L, STX5, VLDLR, RETREG3, RAB35, FAM171A1, GOLIM4, TMEM205, RHOC, CAP1, PIGG, NAPG, GPR87, KIRREL1, ODR4, PACC1, TMEM67, GAPVD1, RAB23, AUP1, TMEM9B, NPTN, PLD2, NRP1, CAMLG, EHD1, ALPP, PTPRF, SPINT2, EFNB1, SCARB1, CRB3, ABCC5, POMGNT1, FGFBP1, TMEM87A, LPGAT1, MGAT1, PROM2, MFSD6, ITGB1, ENG, ALG9, ITGA5, EPHB4, COL4A5, RAP1B, LRRC8E, SDC1, TSPAN9, CANT1, PCDHA12, SLC37A3, GPR39, SLC20A2, NCSTN, TMEM167A, SPTLC1, ERGIC2, SLC1A3, EPHA1, GPRC5C, ST6GAL1, TMED7, NCKAP1, PVR, FOLR1, PLCB3, CLCC1, ENTPD7, CCDC47, ANXA2, GALNT14, LCLAT1, LTBR, RAC1, BMPR1A, THSD1, CKAP4, EFHD2, ATP7A, CEACAM1, XXYLT1, UNC93B1, VSIG10, DSC3, PIGN, PTGER2, DMD, IL6ST, ITGA1, ABCA1, TSPAN8, GPRC5A, SCAP, FAS, PROCR, GALNT4, TMCO1, TGFBR1, GALNT1, RAB27A, GLRB, GJB3, COMT, POFUT3, MEGF9, KIR2DL5A, IGSF3, WFS1, F2RL1, CNIH4, SLC7A5, APH1A, LBR, JPH1, SEL1L3, LAMB3, LRFN1, CANX, SLC6A6, MMP15, SLC7A1, FKRP, CD109, ERVFRD-1, EXT1, ICAM1, PRNP, MARVELD2, CHPF2, LDLR, PIGK, SMOC1, SACM1L, GPR107, HLA-DPA1, EFNA5, CDH1, VAMP4, TMEM115, EPHB3, EFNB3, SLC26A2, SUN1, STS, B3GLCT, TMEM63B, PTPRS, STX16, ACVR1, TMPO, GALNT2, SCARB2, HFE, EXTL2, M6PR, MELTF, TMEM41A, REPS1, RAB4A, HACL2, LRRC8D, XPR1, MET, SLC19A2, EHD2, COBL, SURF4, RHBDF2, GNA11, QPCTL, SLCO4A1, SDC4, DGCR2, VANGL1, PRSS8, FAM241A, C3AR1, SLC45A4, MICA, PLXNB1, SCAMP3, SEL1L, CERS2, GLT8D1, B4GALT1, DNAJB12, CYP20A1, NOMO2, MSMO1, CYBB, RAB5C, TMEM192, FURIN, SLC2A13, GPC1, RAB3D, GPRIN1, NPC1, DNAJC16, RAB11B, CYBRD1, ORAI1, ELFN1, SPAST, YES1, TMEM179B, PCDH7, ABCC4, SLC16A7, PLAUR, ADGRE2, SLC9A6, ESYT2, MARK2, LEMD2, ATP1A2, FRRS1, GLT8D2, MSLN, SLC6A8, EPGN, TTYH3, FCAR, ITGA6, STEAP3, SPCS3, SLC4A2, ICOSLG, SGPL1, SLC2A3, RRBP1, RASA3, KCNN4, CADM3, TAPBP, IL7R, POMT1, PLPP2, RGMB, SNAP23, NAE1, MFAP3, MUC1, NOMO1, SLC6A11, SUSD5, PLXND1, GDPD5, RAB8B, TSPAN6, TMEM39B, SLC75A1, LEMD3, SLC39A14, ATP1A1, SLC23A2, TMEM201, TNFRSF21, TUSC3, MGAT2, FAT2, RHOA, QSOX2, LRRC59, PGRMC2, CNP, NCLN, ATP6V0A2, ECE1, SLC5A6, TXNDC11, RHBDF1, VAMP8, IL1R2, FNDC3A, EVA1C, GPR180, PLD3, PLPP3, ADORA1, ATP6V0D1, C2CD2L, OSBP2, PIGS, CLEC2B, SLC22A5, CYP51A1, TCTN3, EPHB2, SEC22A, ATG9A, HS6ST2, BST2, MANEA, MGAT4B, PLSCR1, ATP13A1, NDC1, SLC6A12, LYPD3, YIF1B, CD47, LRRC8A, RAB8A, PON2, RGMA, STX4, ARMC10, ERMP1, TMEM87B, DPY19L3, STX3, TMEM117, TECR, SLC5A3, GPX8, MTDH, MPZL1, IFNGR1, PSCA, PLXNA3, CSF1, CHSY3, SLC43A3, AVL9, SLC33A1, PIP4P2, B3GALNT1, TAOK2, ATP6AP2, CXADR, TOR1AIP2, SLC9A7, RRAS2, GGT5, ITFG1, LRP1, WDR11, TSPAN13, TMX1, CLDN12, SCAMP2, SH3BP4, ESYT1, ATP2A2, TM9SF2, SCNN1A, EFNB2, ATP2B4, ANPEP, SLC7A6, IL31RA, ELOVL4, ANKLE2, TSPAN15, EMP1, CDH12, SPPL2B, KCNAB2, DIAPH1, JKAMP, SEMA4F, PIGO, LRP10, ATL1, SYS1, B4GALT2, ATP6V0C, SLC27A6, RFTN1, CPD, CDON, SLC38A7, SLC35F2, SEC22B, MOGS, HLA-B, ATP2C1, AGTRAP, IL1RAP, PCDH9, TLR3, GPNMB, RAB9A, PIGU, IL18R1, PICALM, F2R, FLRT3, MBTPS1, TRAM1, TMEM43, NECTIN1, L1CAM, HMGCR, SLC17A5, TM2D1, PANX1, IL33R, PTGFRN, LAMP3, CD14, ENTPD2, LMAN2L, HRH1, IL20RB, MCOLN1, APLP2, MYOF, C1orf159, EXTL3, FZD2, SIRPB1, PGAP6, SVIL, COL17A1, VTI1B, SLC35B2, CD83, NOTCH2, UGT8, ITGB8, MICB, B4GALT7, EPS15L1, CD82, TM9SF1, ITM2B, HLA-F, FZD3, CLMP, EBP, ATP11B, B3GNT5, IL17RA, ABHD12, B4GALT5, SLC38A2, CSPG5, SLC39A7, ITGA3, ITGAV, SNTB1, CELSR2, UBE2D3, SEMA4D, APCDD1L, SCRIB, TMEM59, EPCAM, FKTN, GOSR2, TGOLN2, SLC16A3, BSG, EDA2R, SSR2, NECTIN4, TM2D2, PNPLA8, MGAT5, PRKAR1A, NRP2, YIPF6, EMD, PSEN2, MEGF8, IKBIP, NECTIN2, MYADM, EMP3, VPS28, MPPE1, NAGPA, PRKAR1B, ALG5, IGSF9, SLC16A2, SLC12A7, ABCC2, SEC63, NDST1, IFNGR2, PDZK1IP1, HLA-C, AGPAT1, PCDHGC3, STX18, TFRC, ABCC3, MPP1, KLRG2, RHOD, MFGE8, VPS35L, BMPR2, RNF170, PTPRG, CD320, LRP11, PIEZO1, SLC3A2, CNNM4, VNN2, MAPKAP1, OSTM1, ENTREP3, MMGT1, NECTIN3, CYP4F11, ZDHHC20, CSF1R, DCBLD1, SPCS1, SSR1, BCAP29, TMUB1, CD33, TBC1D9B, CD1D, HM13, ACVR2A, STEAP2, CCPG1, TRPM4, CHST14, RHCG, COL4A6, TMTC3, ACP2, VAPA, GNG12, LMBRD2, SLC19A1, ICMT, DSC2, FPR1, PTPRU, SEZ6L2, SCAMP1, MCAM, STX10, GCNT2, TYRO3, CD70, RGS20, RRP12, ITCH, TJP1, ZFPL1, DIPK1A, UBR4, DSG3, CBARP, B3GAT3, BPNT2, MIA3, FZD6, GGCX, ABHD16A, CD9, B4GALNT4, SELENOI, ICAM3, EDEM1, PPM1L, THBD, LGR4, B4GALT3, GOLM1, DLG1, CD68, TMEM62, CCNY, SLC35A2, PLP2, F11R, FAM234A, MBOAT7, CSGALNACT2, ST3GAL2, FUT8, BSCL2, MPP7, ZDHHC5, C1GALT1, RAB1B, CHST12, ANTXR2, LMBRD1, ABCA6, DAG1, CCDC51, BCAM, SIDT2, TMED10, SLMAP, FGFR3, ARL6IP5, RBSN, CLN6, RDH11, MANEAL, PTTG1IP, PTPRM, SLC9A1, BCAP31, STT3A, SLC46A1, SLC12A4, CLDND1, PTPRE, KIAA1549, KITLG, AMIGO2, MLEC, VAMP7, FZD4, VAMP3, ADGRL1, SSR4, MANSC1, C6orf89, OGFOD3, IFNAR2, RALB, ARL6IP1, DHCR24, SUN2, TSPAN31, SQLE, MTMR1, CFTR, TMEM50A, CD46, LMF2, SLC39A1, LRP6, STX2, CHST3, HLA-DRB1, IL17RC, SCARA3, LIPE, TMEM165, EPHX1, TMEM237, TMEM106C, CASD1, RAET1E, RRAS, AP2A1, ST3GAL1, CNNM2, IL10RB, SLC38A1, ATP6V0A1, GXYLT2, TMEM258, TMEM154, SLC27A4, ABCA2, GALNT15, CHST11, AXL, GXYLT1, LHFPL2, DYSF, LAD1, GOLGA5, REEP5, ERAP1, PECAM1, ATP2B1, DHCR7, PRMT8, TPCN1, SORT1, NEO1, SLC36A4, FAM234B, RIC1, RACK1, TM7SF3, CMKLR2, RDX, GINM1, ATP6AP1, TPCN2, C1GALT1C1, RP2, P4HTM, ORMDL3, ENTPD6, ATP6V1D, TLR4, HACD2, EVA1A, RHEB, CD164, SLC1A4, TPBG, ITGB4, RAB29, LPCAT1, MYORG, YIPF3, MAGT1, HSD17B2, FRAS1, TENM4, RAB18, MST1R, TXNDC15, LNPEP, KDELR1, TMED4, CD55, EGFR, SLC31A1, PODXL2, ENTPD3, B4GAT1, FAP, NDST2, APP, MMP14, ALG1, EFNA1, CACNG8, MAN2A2, ABCA12, EMC4, CHST10, SLC35E1, ST3GAL4, SLAMF7, RNF13, PLXNB3, PNPLA6, SYPL1, LAMB1, PLXNA2, TGM1, BASP1, STBD1, LAMP1, ZMPSTE24, DUOX1, GNG5, HGSNAT, ERGIC3, LRRC8C, SDC3, JPH2, RPN1, GALNT6, GALNT3, COL4A1, LRP5, JAG1, SPTLC3, SLC30A9, EFNA3, CELSR3, MGAT4A, ADGRA3, SLC38A9, EVI2B, PGAP4, CDC42, RAPH1, MADD, LSR, LYSMD3, MANBAL, SLC22A4, IL27RA, TMEM63C, TMEM63A, RUSF1, CD81, LAIR1, YIPF2, LAMC1, CLN3, RAB27B, RCE1, ATL3, LEPR, TMEM9, SLC39A8, DNAJA2, BLTP1, SLC44A2, ENPP1, RAP1A, MAN1A2, PIGT, IGF2R, OSTC, LYN, FLOT1, LPCAT2, STT3B, TMX2, SCD5, EFNA4, TNFRSF10C, SLITRK4, TMEM181, KTN1, COL4A2, ALDH3A2, HLA-DRA, TMEM41B, S1PR2, RXYLT1, GOLGB1, SLC6A14, KRAS, PLXDC2, DAD1, BRI3, ANO6, ERLIN2, RAB2B, KRT1, PLXNA1, PALS1, ITGA2, SEMA4B, PTGES, LPCAT3, MFAP3L, SUSD2, ICAM5, SOAT1, TCIRG1, SLC1A5, SEC61B, SLC2A6, EMC10, TMEM184C, TMEM214, OLR1, ITGA4, ATP1B3, ADGRL3, BTN3A2, ITPRIP, MUC16, CSGALNACT1, PTK7, LY6G6C, SFT2D2, DHRS3, CACHD1, CD276, PLCD3, LAMP2, EHD4, ENPP5, NUMB, IL6R, PLPP1, FGFRL1, GPC6, CD36, TNFRSF10B, UXS1, PTPRK, DPM3, CD63, PGAP1, MAN2A1, LLGL1, G6PC3, VKORC1, CLCN3, CD99L2, SEC61G, CD59, FAM174A, ADAM9, B4GALT4, TMED1, GOLM2, ATP1B1, ALG2, MPDU1, CYP4X1, TMEM123, EMC3, SLCO2A1, PDCD1LG2, STOM, RAB5B, RHBDD2, CPM, ADGRG1, SRD5A1, ADRB2, DCBLD2, PSEN1, LRBA, TMEM256, SEC11A, ADGRG6, HEG1, CPNE1, ERGIC1, ABCC1, ERVMER34-1, FAM8A1, SLC6A15, TEX2, NUP210, DNER, NFXL1, CHST7, RAB38, TSPAN1, MGST2, CHST2, GLG1, ITGB6, SLC52A2, GPC4, CLPTM1, EFR3A, VASN, DERL1, TSPAN14, PGAP3, FNDC3B, SNTB2, FAT1, CADM4, TCTN2, GCNT4, SMPD4, ATXN2L, ATP9A, DSE, GPAT4, SLC15A4, TOR1AIP1, ALG3, GPR108, MARK3, RTN4RL1, F3, SLC26A6, POMT2, UST, TMEM263, TM9SF4, TPST2, SLC31A2, NTSR1, CELSR1, IGF1R, GALNT18, CD40, POFUT4, SCD, ACKR3, AMFR, ERBB2, DLK2, KDSR, ELOVL1, VTI1A, DPAGT1, CNTN1, LRP8, SLC9D1, SLC30A7, NLGN4X, TLR6, TMEM175, TEX10, XYLT2, ERBB3, GLCE, CLCA2, POMK, RER1, KIAA2013, TMX3, CLIC1, RTN4, ITGB5, PIP5K1A, SLC20A1, TMEM33, APMAP, CLMN, NCR3LG1, SSR3, VSIR, STEAP4, IL13RA1, AP2A2, CXCR1, RIT1, SORL1, B3GNT3, PIP4P1, TMEM65, MPZL2, SLC33A2, SCNN1B, ADAM17, PRAF2, CDH3, RPSA, MGST3, RNF149, ATP13A3, CNTNAP1, TNFSF9, PCDH1, SLC2A5, PLD5, DERL2, VMA21, SLC30A6, PKD2, HSD11B1, SGPP1, TMEM109, LMAN1, SLC12A9, RTN1, ITGB2, LAMA5, TMBIM1, RHOG, STX12, FDFT1, ROS1, TM2D3, IFNAR1, SLC36A1, CA9, P2RX4, SLC6A9, HSPG2, CYB5R1, BROX, GNA13, PREB, CRIM1, CD274, B3GALT6, PTPRJ, OSMR, NRCAM, RELL1, LTB4R, ITGB3, ABCG1, ANTXR1, CD44, TNFRSF10D, HYAL2, TM9SF3, GALNT10, HBEGF, GDE1, KIAA0319L, SLC30A5, SRPRB, DSG1, GCNT1, B3GNT2, DISP2, MBOAT2, ADGRF4, MILR1, ST6GALNAC2, MSN, TNFRSF1A, PGRMC1, NCAM1, BTN3A3, CDH4, INSR, ELFN2, LDLRAD3, ATRAID, VMP1, SPPL2A, UNC5B, ITM2C, QSOX1, PTPRC, TMED9, IGSF8, ADAM10, LRIG3, SLC9A9, SLC12A6, SLC46A3, PIP4K2A, FLRT2, FAT4, ADCY6, EMC1, ALCAM, FARP1, SLC41A3, HLA-A, USP19, NEGR1, EMB, AP2B1, DISP1, MR1, NSDHL, SLITRK5, SEMA4C, OCLN, SLC39A6, SLC29A1, ENTPD4, SMIM13, SLC29A2, ROBO1, PDCD6, LRFN4, GALNT7, SLITRK6, TMEM259, MAL2, ATP11C, SEC62, HACD3, ST3GAL6, SLC12A2, PTPRZ1, PODXL, SEC61A2, ATL2, SPCS2, ADGRG2, DPY19L1, SPTLC2, ATP13A2, SLC49A4, LIN7C, TMEM248, CEMIP2, LAPTM4A, RECK, CDKAL1, TPST1, SLC38A10, DCXR, ATP11A, TMED3, SLC2A1, EMC7, ITGAE, NEMP1, FADS2, LAMA3, DDOST, STX8, NT5E, RTN4R, UNC50, GLMP, ADCY9, ASPH, SMAGP, PRKD2, TAP2, SLC39A10, ATRN, FAM20B, MAN1B1, ITPR3, ELOVL5, SERINC1, LRFN3, DSG2, ADAM15, TMEM131, CDC50A, SLC43A2, SEPHS1, CNTN3, ROR1, SLC15A2, CRELD1, SLC30A1, OSBPL5, TGFBR3, CXCR4, RAB5A, SEC61A1, SLC7A2, TMEM132A, HSD17B12, TENM3, AGRN, CD58, AREG, CMTM6, ADGRL2, CHSY1, CA12, ABCC10, PCDHGB5, CTAGE1, CERS6, TMEM120B, TMEM231, TMTC4, TSPAN3, CDH2, EXT2, IQGAP1, TACSTD2, ITGA10, AMIGO1, MRC2, SLC7A11, FXYD3, LAMB2, TMEM245, BACE1, TNFRSF10A, ST14, VEZT, RFNG, STX7, SIRPA, ZDHHC13, SLC16A1, PTPRA, PLXNB2, TMX4, GOSR1, PLSCR4, TGFBR2, ABCA3, ARV1, CDCP1, COL7A1, TLR2, DSEL, CD151, ANO9

Column: pnas.1917947117.sd02.csv--Protein_Gene
Genes (926): B3GALNT1, CD46, RHOG, CDH4, SLC1A5, MST1R, TNFRSF21, TMEM63A, MFGE8, SLC6A6, IL17RA, MARK3, ABCA6, INSR, CLDN12, SCRIB, SLC2A13, CD83, SLCO2A1, TSPAN14, MET, ENPP1, ADAM10, MGAT1, NPTN, SLC12A4, TSPAN13, PIGG, SLC3A2, CYBB, SLC6A9, AMIGO2, GLG1, ENG, TMEM179B, NLGN4X, GOLIM4, SVIL, CRELD1, TMPRSS11E, TMEM248, LAMP2, EFNB2, CEMIP2, MELTF, VSIR, ST3GAL1, SLC1A3, ODR4, PLXNA1, HLA-B, CADM3, ERLIN2, SSR2, GPNMB, LSR, SLC16A3, RAB5C, GOLM2, SLC38A10, TSPAN15, PTPRZ1, ATP13A1, SLAMF7, CD59, AGRN, DLK2, DHCR7, CD40, GPRC5A, SLC39A8, KIAA0319L, SCNN1B, UBR4, FZD4, EMP1, GAS1, TMEM33, THSD1, EHD1, DPY19L4, EPHB3, P4HTM, ALPP, SORL1, SLC12A9, IFNAR1, TMEM9B, SLC9A1, DNER, CHST14, CXADR, CD70, IGSF9, HLA-C, IL27RA, FCAR, LRFN4, GLT8D2, CHSY3, SLC44A2, NAGPA, HMGCR, SCD, IL17RC, PIGK, ADGRL1, EPHX1, SGPL1, RAB18, HLA-F, PRMT8, ATP11C, CDH3, CD82, CA9, TRAM1, KRT1, STK10, MSN, TM2D1, TMED9, ERGIC1, PTPRU, LRP5, TMEM259, KIAA1549, SCAMP3, CD14, TMEM165, TPBG, DPY19L3, GOSR1, TMED4, CLEC2B, SCNN1A, TMED7, RRP12, GDPD5, SLC7A5, TUSC3, HSD17B2, FLRT2, TMEM214, JKAMP, MAN1A2, TYRO3, TMCO1, CERS2, RAB9A, LEMD3, PCDHGB5, LAD1, TMEM106C, B4GALT5, BPNT2, CNNM3, MPZL1, FRRS1, BSCL2, DDR1, FAM234B, DSE, ROBO1, NCSTN, MYOF, CANT1, MIA3, SUN2, MR1, RPSA, CPNE1, EMB, CCDC51, TSPAN8, CDH1, ADGRG6, SIRPA, FLOT2, EPHA2, ATP2A2, PTPRS, TMEM132A, ERVMER34-1, NCR3LG1, APCDD1L, IL1RAP, SLC15A4, CNNM4, MICB, RGMA, SLC36A4, TFRC, CD33, LMAN2L, RDX, PIP5K1A, SLC5A3, STIM1, SLC4A2, ITM2B, LRIG3, TBC1D9B, RAC1, ERBB3, SYPL1, NEMP1, NDST2, B4GALNT4, AXL, TNFRSF10D, ENTPD2, FAS, LAMA3, SLC27A4, SUN1, STS, SORT1, CLCA2, VSIG10, HGSNAT, NCEH1, CACHD1, ICOSLG, CHST7, ENTPD7, ATP6AP1, SLC26A2, PTPRG, CSGALNACT2, RRAS, SEZ6L2, RAB4A, CD58, HS2ST1, SLC7A6, SSR1, TM2D3, PDCD1LG2, ITPRIP, RECK, GLCE, AREG, ARL6IP5, MCOLN1, CDCP1, F11R, DGCR2, GALNT7, GLRB, HACL2, ITGA2, TMEM87A, LAMA5, SLC6A11, HS6ST2, EFNB3, CANX, MUC16, PANX1, TMTC3, CD68, ICAM3, CD276, HACD3, TMEM59, SNAP23, SLC20A2, PTPRC, CELSR3, EXTL3, BST2, GXYLT1, ITGA4, SEC22B, XXYLT1, SLC38A2, GPC4, CCDC47, SLC46A1, TCTN3, NPC1, MAN1B1, TAP1, S1PR2, SLC2A1, SEMA4F, ACVR2A, ALDH3A2, SPPL2A, GALNT18, ESYT1, CSGALNACT1, DCBLD1, RAB27B, TECR, COL4A2, CD44, TTYH3, CNTNAP1, CD99, NOC4L, MANSC1, CD99L2, CD47, ITGB4, RNF13, PCDH7, RHBDF2, TLR2, LRRC59, CNIH4, IL31RA, TLR4, ITGAV, NAPA, CD164, SEC63, ATP6AP2, GPC6, TMEM237, ADCY3, PGAP6, ENPP5, PLPP2, PODXL, THBD, HLA-A, CPM, STT3A, CRIM1, SLC39A14, LRBA, FZD2, ICAM5, CKAP4, SLITRK6, GCNT2, GALNT10, MICA, CHST10, SCAP, CADM4, TACSTD2, EMD, DSG2, TOR1AIP2, TMEM9, FAM171B, ANO6, TMEM43, LRRC8C, ITCH, LTBR, GALNT3, ADGRL3, SLITRK4, RFNG, SCARA3, KITLG, ERLIN1, OSTM1, DDOST, SEMA4C, RAB1B, PTGFRN, SLC22A5, SQLE, TMED10, ICAM1, TM9SF4, LRRC8A, RHCG, ST14, ABCA12, TMEM62, LMAN1, TSPAN6, TOR1AIP1, PLCB3, EMP3, RNF149, PIGS, FAM20B, CYBRD1, ABHD12, ROR1, TMPO, FGFBP1, LAMB2, FAT2, IQGAP1, SLC20A1, PTGER2, ALCAM, ATP6V0A2, SUSD5, ERGIC3, EFHD2, YES1, PVR, TMX2, PIGT, SMOC1, RELL1, SPTLC1, NTSR1, LMAN2, ST3GAL6, NCAM1, LBR, ERGIC2, PGRMC1, ITGB5, RAET1E, LYPD3, ADAM17, TMEM245, RHBDF1, ITGB8, PLAUR, SLC1A4, TENM4, NECTIN2, PCDH9, BCAP31, SNTB2, MBOAT7, NCLN, IL1R2, GPR107, PNPLA6, GALNT1, WDR11, TEX10, TMEM87B, MAN2A1, VAPA, MBOAT2, LAMB3, ITGB1, EMC7, ACKR3, F3, ELFN2, EXT1, SLC22A4, SEMA4B, SCARB1, NECTIN3, RHOA, ITGB2, GPR108, SUSD2, CAP1, FAM174A, APP, CACNG8, FAT1, MCAM, DCXR, HLA-DPA1, LRP10, CLN3, PROM2, PTTG1IP, PIGO, GDE1, RTN4, GPC1, CLCN3, HYAL2, VNN2, LRP6, ATP11A, DSC3, POMT1, B3GALNT2, KIR2DL5A, ADAM15, CNTN3, COMT, LYN, NSDHL, ABCC5, MYORG, POMK, GLT8D1, TNFRSF1A, PSCA, EHD2, ATXN2L, DAG1, TMEM131, SEL1L, SLC39A10, MGAT2, MPPE1, UXS1, COL17A1, ATP1A1, CDON, IL18R1, HLA-DRB1, ENTPD3, RRBP1, ACVR1, TSPAN4, SLC43A3, PRNP, ATRN, SLC39A6, SLC45A4, GALNT2, PICALM, TMTC4, ANTXR1, RAB8A, GLMP, DNAJA2, SLC6A15, TMEM181, CA12, CSF1R, B4GALT1, SLCO3A1, LGR4, LRP11, CD151, TMEM231, DLG1, IL7R, ST3GAL2, ATP2C1, ITGB3, LTB4R, FGFRL1, SLC52A2, IFNGR2, ATP2B1, SLC7A1, NDST1, HM13, RAB38, ADGRE2, UNC5B, ZMPSTE24, PTPRJ, KIRREL1, MFAP3L, TMED2, KTN1, CD274, PLD5, ADGRF4, CAMK2D, SLC12A2, CASD1, FKTN, PTPRE, L1CAM, ACP2, SLC17A5, PLXND1, TMEM67, ALG5, B4GAT1, MTDH, ITGA6, NOTCH2, LRRC8D, WFS1, SLC7A11, FAM171A1, FDFT1, DCBLD2, ATG9A, PLXNA3, SLC6A14, EGFR, SACM1L, TMEM117, FARP1, SLC12A6, MGAT5, CDC50A, JAG1, MEGF9, SLC7A2, ANPEP, BMPR2, PTK7, EPCAM, RAB2B, STEAP3, FLRT3, ABCC3, BACE1, MUC1, UGT8, IL33R, CHST11, PGAP1, VASN, TCIRG1, TM9SF3, ERMP1, B3GALT6, GCNT1, CELSR1, PLD2, GOLM1, TNFRSF10B, PTPRA, TMX1, CDH2, FRAS1, STEAP4, ANO9, LAMB1, MSMO1, SLC6A8, RTN4RL1, QSOX2, GPR180, CMKLR2, PIEZO1, SLC31A1, ST6GALNAC2, RXYLT1, MRC2, SURF4, SLC9D1, LLGL1, ADGRL2, ADGRG1, OGFOD3, EFNA4, MGAT4A, CEACAM1, GPR87, ADAM9, TCTN2, TJP1, EVA1C, MAN2A2, PCDH1, CD36, IL20RB, ABCC4, CNTN1, LRFN3, BASP1, ITFG1, ENTREP3, TXNDC11, ADGRG2, NCKAP1, A4GALT, GALNT6, ADORA1, TMUB1, FOLR1, ZFPL1, SLC43A2, STT3B, TGM1, MEGF8, DIAPH1, KCNN4, ENTPD6, NRP1, PGAP3, TPST2, MPZL2, SLC16A1, CCPG1, GINM1, SLC4A7, M6PR, TLR6, POMT2, EPHA1, ST3GAL4, GPM6B, MGAT4B, EPHB4, RACK1, PIGN, GXYLT2, TGFBR3, TLR3, DERL1, AP2A2, TGOLN2, EMC1, LAMP3, LMF2, CLCC1, GNG12, IFNGR1, ABCA1, CNP, LRP8, DSG3, ITPR3, ST6GAL1, MMP14, EDA2R, PECAM1, IL10RB, LRRC8E, CHST12, FZD6, MBTPS1, NUP210, RTN1, SLC5A6, GOLGB1, RPN2, F2R, NRCAM, NRP2, SCARB2, STX4, TMX3, CDH12, CDH13, PLXNA2, FGFR3, CHPF2, UBAC2, CSPG5, PTPRF, ADCY9, TSPAN3, TSPAN1, MSLN, MFAP3, RTN4R, ECE1, CD55, SLC38A1, DHRS7B, SLC15A2, GCNT4, ATL3, DISP2, CHSY1, ATP1B3, ATP1B1, GGT5, PACC1, HSPG2, APMAP, TMED1, FAP, YIPF3, TSPAN31, IGSF3, B4GALT3, DSC2, PLXNB1, EXT2, EVI2B, FURIN, GNPTAB, SLC36A1, SEC61A1, TMEM106B, TMEM63C, CNNM2, NECTIN1, TMX4, SIDT2, SLCO4A1, TGFBR2, ERBB2, TXNDC15, TNFRSF10C, ABCC1, EFNB1, RAB35, GPR39, MGST3, OSMR, LAMC1, CPD, CD109, SLC29A1, RRAS2, HSD17B12, GOLGA5, PLPP3, SEMA4D, TM9SF2, PKD2, NECTIN4, GGCX, BTN3A3, LRP1, NT5E, MBTPS2, GNA11, LAMP1, IKBIP, LDLRAD3, ZDHHC13, C1orf159, AP2M1, MOGS, LEPR, CYB5R1, ITGA5, FAT4, MME, SEL1L3, IL6R, EMC10, DISP1, ITGB6, PON2, LRFN1, SLC9A9, RPN1, ALG9, B3GNT2, CYP51A1, NEO1, IFNAR2, AP2A1, DHCR24, MILR1, PCDHGC3, LMBRD1, LAMC2, ELFN1, ATP6V0A1, ABCA2, PTPRK, SLC23A2, PLXDC2, LDLR, ITGA10, UST, PLXNB3, PODXL2, LAIR1, ITGA3, BSG, POFUT4, ERVFRD-1, SLC26A6, SDC1, CD1D, AMIGO1, EPHB2, TM9SF1, GNA13, SLC35E1, NEGR1, PLPP1, MAGT1, RAB5A, ANXA2, SPPL2B, PREB, CXCR1, FLOT1, IL13RA1, EFNA3, SPINT2, IGF1R, FAM234A, BCAM, PLXNB2, IGSF8, TSPAN9, B3GNT5, CLIC1, IL6ST, ZDHHC5, LNPEP, BTN2A1, ROS1, SPCS2, CD63, EHD4, ATP2B4, CLPTM1L, SLC37A3, KIAA2013, B3GAT3, GALNT11, TENM3, TNFRSF10A, ASPH, ADGRA3, ESYT2, SRPRB, POFUT3, CLPTM1, CLDND1, CELSR2, PLD3, LEMD2, RAB3D, PTPRM, MARK2, APLP2, PROCR, CDC42, CHST3, ERAP1, STOM, ITGA1, SPTLC2, PCDHA12, AP2B1, CLMP, EDEM1, ATP7A, SLC30A1, IGF2R, ABCC2, HSD11B1

Column: pnas.1917947117.sd05.xlsx-20191124_Merged_MCF10a_Glycopep-exp_ref
Genes (6): ERBB2, MAP2K7, KRAS, BRAF, EGFR, AKT1
